Gene lists read by software from the paper's tables and supplementary files (Rummagene). Names were converted to human gene symbols, whatever the organism studied; row order is not kept.

Genes (8): KRT5, KRT15, KRT25, KRT7, KRT24, KRT14, KRT27, KRT26
Column: VRU-66-0.nxml-TABLE_1-Number; VRU-66-0.nxml-TABLE_3-Number

Paper: PMC12392243
